Paper: PMC8978676
Source: Rummagene, which extracts columns of genes from supplementary tables. Genes are given as human symbols even where the study used another organism, and not in the table's order.

Column: fcell-10-837919.nxml--Id
Caption: * (2.007) + FMNL1 * (2.313). The coefficients of each gene are shown in **Table 1**  Multivariate Cox regression analysis of eight DEMDGsCLDN7LCP2NMIPPP1R18APOL1FMNL1FAXDC2SHC1
Genes (8): APOL1, CLDN7, FAXDC2, FMNL1, LCP2, NMI, PPP1R18, SHC1

Column: Table2.xlsx-Sheet1-Table_S2_270_MDGs_in_RCC_samples_and_normal_samples
Caption: Click here for additional data file
Genes (253): A2M, ADAM28, ADAMTS4, AHNAK2, AKNA, ALDOC, ALPK2, AMT, ANG, ANGPT1, ANGPT2, ANKRD2, ANKRD65, ANXA6, ANXA9, APOBEC3C, APOL1, APOL3, AQP1, ARHGAP15, ARHGAP30, ARHGEF5, ATF7IP2, ATP6V0A4, ATP6V1G3, B3GNT3, BAALC, BATF, BCAM, BDH1, BHMT, BIN2, BST2, C19orf33, C1orf116, C1orf54, C3AR1, C6orf132, CARD16, CASP1, CASP4, CAV1, CBLC, CCL15, CCR2, CD33, CD48, CD5, CD52, CD68, CD69, CD86, CD9, CFH, CHRNB1, CHST2, CKMT2, CLCNKB, CLDN19, CLDN4, CLDN7, CLEC2B, CLIC2, CMTM3, CNKSR1, CORO1A, COX7A1, CPXM2, CSTA, CTSW, CTSZ, CX3CL1, CXCR3, CYFIP2, CYTIP, DDO, DDR2, DEFB1, DHRS2, DOK2, DYRK2, EHF, EMP3, ESRP2, ETV7, FAAH, FABP7, FAXDC2, FBXL2, FCAMR, FES, FHL1, FMNL1, FMO2, FOXI1, FUT6, FXYD3, FXYD4, GAL3ST1, GGT6, GIPC2, GLIS1, GLRB, GLYAT, GPR132, GRAMD4, GYPC, HEG1, HHLA2, HIC2, HNF1B, HOXA11, HOXA7, HOXB6, HRH1, HSD11B2, HYAL1, IFI27, IL12RB2, IL17RE, IL2RA, IL32, IRAG2, ITGAL, KDM5D, KRT20, KRT80, KRTCAP3, LAIR1, LAMA3, LCP2, LGALS12, LGALS2, LPAR5, LRRC43, LYNX1, LZTS1, MAL, MAPK13, MASP1, METRNL, MOB3A, MYH14, MYO10, MYO1G, NAPSA, NCKAP1L, NHERF1, NHLRC4, NID1, NLRP6, NMI, NNMT, NOSTRIN, NOX4, NR0B2, NR1H4, NXNL2, OAS2, OSM, OVOL1, P2RX7, PARVG, PCED1B, PDGFRL, PDK1, PDZK1IP1, PLEKHG6, PLSCR4, PPP1R18, PRLR, PROM2, PRR15L, PSMD5, PTPN7, QPCT, RAB25, RAMP2, RAPGEF2, RARRES2, RASSF5, RDH5, RGS1, RIN3, RNASE1, RNF43, SACK1G, SBNO2, SERPINF1, SGIP1, SH2B2, SH2D1A, SH3BGR, SHC1, SHMT2, SIPA1, SLAMF6, SLAMF7, SLC12A8, SLC12A9, SLC15A2, SLC16A11, SLC16A3, SLC16A5, SLC17A2, SLC22A2, SLC25A25, SLC39A5, SLC47A1, SLC4A9, SLC5A12, SLC7A5, SMPDL3A, SP140L, SPARCL1, SPINT2, SPP1, SPRED2, SPRY4, STAP1, STING1, TAMALIN, TBX2, TCF19, TFCP2L1, TINAG, TLDC2, TM4SF1, TMEM129, TMEM200B, TMEM88, TNFSF8, TOX3, TRABD2B, TRAK1, TRIM4, TSKU, TTR, TUB, VSIG2, VWCE, VWF, WWP2, YAP1, ZFYVE28, ZIK1, ZNF135, ZNF300, ZNF471, ZNF502, ZNF577, ZNF677, ZNF844

Column: Table1.xlsx-Sheet1-Table_S1_The_primer_sequences_involved_in_this_study
Caption: Click here for additional data file
Genes (9): APOL1, CLDN7, FAXDC2, FMNL1, GAPDH, LCP2, NMI, PPP1R18, SHC1
